Paper: PMC6743108
Gene lists read by software from the paper's tables and supplementary files (Rummagene). Names were converted to human gene symbols, whatever the organism studied; row order is not kept.

Column: 13046_2019_Article_1409.nxml--Target
Caption: tumor and T cells, novel anti-tumor therapeutic targets may be revealed. (Fig. 2, Table **1**)  Metabolism targeting approaches of T cell and tumor cellsPD-1/PD-L1CTLA-4BCR-ABL kinase/IDOPD-L1PIM kinasePhosphoenolpyruvateMVKACAT-1IDO1IDOFOXO1
Genes (6): CD274, CTLA4, FOXO1, IDO1, MVK, SOAT1
